Paper: PMC3669373
Source: Rummagene, which extracts columns of genes from supplementary tables. Genes are given as human symbols even where the study used another organism, and not in the table's order.

Column: pone.0064225.s006.docx-0-Gene
Caption: method with GAPDH mRNA as an internal control. The primers used are shown in **table S4**  Oligonucleotide primer sequences used for RT-PCR. (DOCX)  Click here for additional data file
Genes (13): ADM VEGFA PPARG SNAI1 CD44 CD68 IL6 MYC CENPF MAP1LC3B CD14 CD52 IGFBP2

Column: pone.0064225.s005.docx-0-gene
Caption: were not related to the time interval between the CNB and EB (additional file, **table S3**)  The increase in immune responsive gene expression at the time of the EB is not dependent on the time interval between the CNB and EB. Wilcoxon's rank sum tests were performed to evaluate the association of the difference in gene expression between the two biopsies and the time interval between the biopsies. The time interval is dichotomized at 1 month.(DOCX)  Click here for additional data file
Genes (135): PHGDH CD44 RPL30 MIA MAP1LC3A CARM1 GPR160 INTS8 TRPV6 SNAI2 ORC6 KRT17 TNFSF8 UBE2C CD28 CDH3 CLDN7 CYP24A1 XBP1 LIF ZWINT CDC6 CDH1 ADGRG6 BRCA2 MAPT TNFRSF21 IGFBP2 EVL TYMS IL6ST MDM2 RAD54B AKT1 IL6R POLR2K SFRP1 VIM SCUBE2 MMP11 AR ERBB3 KRT5 MMP2 CXXC5 FOXC1 KIF2C RRM2 FOSL1 ESRP1 KRT14 ESR1 BAG1 ESR2 BRCA1 HSD17B2 PDK1 CD79B IFI27 MAP1LC3B CDC20 VDR CD14 VAV1 PAX2 MLPH CAMP GRB7 IL6 MYC CHEK1 FGFR4 MELK CALCR ACTR3B MKI67 MUC1 FOXM1 TGFB3 ATP6V1C1 DST PTPN12 TSPYL5 KIT KRAS NAT1 TMEM45B GATA3 VEGFA CDKN1A LXN MAPK1 CLDN4 FOXO3 CYP27B1 EXO1 MTDH PTEN CCND1 PTTG1 PLEKHF2 PGR MYBL1 ADM MYBL2 CENPF GSTM1 CD24 NUF2 GRHL2 CEP55 TIMP3 IRS1 TP53 AURKB KRT18 BCL2 LAPTM4B EGFR CTSV SLC7A5 SNAI1 BLVRA FOXA1 NCOA3 ANLN ELF5 PPARG CD52 UBE2T SLC39A6 PABPC1 YWHAZ TFF3 ERBB2

Column: pone.0064225.s003.docx-0-Target_gene
Caption: a range of 0.1–10. Nanostring count levels of the housekeeping genes are shown in **table S1**  Nanostring gene expression analysis. Normalized nanostring gene expression values for the 147 transcripts.(DOCX)  Click here for additional data file
Genes (7): CD14 MKI67 CD68 ERBB2 CD52 PTEN ESR1

Column: pone.0064225.s004.xlsx-Sheet1-Unnamed_1
Caption: compare the Nanostring expression level between the core and excisional biopsy (complete analysis in **table S2**)  Gene expression differences between CNB and EB. The table includes the mean, median and standard of change between the biopsies and the p-values for the Wilcoxon's signed rank test.(XLSX)  Click here for additional data file
Genes (123): SLC7A5 CCND1 EGFR FOXM1 BLVRA ORC6 EXO1 KRAS CHEK1 UBE2C MAPK1 CD44 SCUBE2 MMP2 ERBB2 PTPN12 MAP1LC3A FGFR4 VDR TYMS KRT17 MAPT AR FOXO3 AKT1 SFRP1 PABPC1 FOXC1 MKI67 TGFB3 TMEM45B HSD17B2 CENPF MAP1LC3B BRCA1 TNFSF8 GUSB CDC6 NUF2 LIF YWHAZ MUC1 CALCR CTSV TP53 ESRP1 RPL30 TNFRSF21 MYBL2 ADGRG6 ESR2 TIMP3 IL6 GAPDH DST CDC20 GRHL2 AURKB GSTM1 MMP11 GPR160 PTTG1 POLR2K CXXC5 UBE2T GATA3 CDKN1A CYP27B1 MELK GRB7 IGFBP2 PTEN HPRT1 PGR FOSL1 MIA CAMP TRPV6 KRT14 ACTR3B NAT1 KRT18 KIF2C CLTC MYC IL6R PPARG SLC39A6 ATP6V1C1 TUBB INTS8 CYP24A1 PDK1 IRS1 ERBB3 PHGDH PAX2 ANLN ESR1 KRT5 LXN RRM2 FOXA1 ZWINT MLPH TFF3 CDH3 BAG1 KIT NCOA3 BCL2 VEGFA XBP1 EVL PLEKHF2 ELF5 CEP55 PGK1 MDM2 LAPTM4B MTDH CARM1 BRCA2
